Paper: PMC9580825
Source: Rummagene, which extracts columns of genes from supplementary tables. Genes are given as human symbols even where the study used another organism, and not in the table's order.

Column: frph-03-826541.nxml--Unnamed_0
Caption: various cytokines, chemokines, and immunomodulators were assessed in serum collected at time of sacrifice (**Table 1**)  Cytokine levels in serumLeptinIL-6FractalkineIL-1IP 10MIP-1 alphaTNF alphaEotaxinVEGFIL-10RANTESIL-1 alphaIL-13IL-4IL-5IL-12-p70IL-18LIXMCP-1IFNMIP-2GCSFIL-2IL-17
Genes (14): CCL2, CCL5, CSF3, IFNA1, IL10, IL13, IL17A, IL18, IL1B, IL2, IL4, IL5, IL6, VEGFA
